Paper: PMC9922305 (part 1 of 2)
Source: Rummagene, which extracts columns of genes from supplementary tables. Genes are given as human symbols even where the study used another organism, and not in the table's order.

Column: 41467_2023_36439_MOESM8_ESM.xlsx-Fig_3c-Gene
Genes (21): ARHGAP26, BAP1, CDC73, CHIC2, ECT2L, ELK4, ELL, ERBB2, ERBB3, FLT4, IKZF3, KDM5C, PRDM1, RB1, SMC1A, TFG, TMPRSS2, TRIM24, VHL, ZNRF3, ZRSR2

Column: 41467_2023_36439_MOESM8_ESM.xlsx-Fig_3d-Gene
Genes (35): ABI1, BTG1, CD209, CDKN2A, CTNNB1, EPAS1, ERCC3, ETV6, EWSR1, FGFR3, FNBP1, FOXO3, GPHN, HRAS, KLF6, LMO1, MED12, MN1, NCKIPSD, NTRK3, OR2T8, PIK3CA, PPP6C, RAF1, RGPD3, SETD2, SMAD4, SUFU, TFPT, TGFBR2, TMPRSS2, TP63, TRIM24, UBR5, ZEB1

Column: 41467_2023_36439_MOESM8_ESM.xlsx-Fig_3e-Gene
Genes (14): APC, ARHGAP26, ARID1A, CHIC2, DEK, ERBB2, IKZF3, KDM5C, MSH2, PIK3CA, RB1, RHOA, SLC45A3, TFG

Column: 41467_2023_36439_MOESM8_ESM.xlsx-Fig_4-Gene
Genes (31): AKT1, ARID2, BCOR, CBFB, CDH1, CIC, CTCF, ELF3, ELK4, HRAS, JAK3, KEAP1, LCP1, MAP3K1, MAPK1, MDM4, NF1, NOTCH1, NSD1, PIK3R1, POU5F1, PRRX1, PTEN, SMAD2, STK11, TCF7L2, TGFBR2, TLX3, TSC2, WT1, ZNRF3

Column: 41467_2023_36439_MOESM8_ESM.xlsx-Fig_7d-BRCA-gene_a
Genes (477): ACE2, ACKR1, ACKR2, ACKR3, ACVR2A, ADCYAP1, ADGRG5, ADGRL1, ADGRV1, ADIPOQ, ADORA1, ADORA2A, ADORA2B, ADORA3, ADRB2, AGRP, AGT, ALOX5, ANGPT2, ANXA1, APELA, APLNR, APP, ARTN, ASGR2, AVP, AXL, BDNF, BMP2, BMP7, BMP8B, BTC, BTLA, C3, C5, C5AR1, CADM1, CADM3, CALCA, CALCB, CALCR, CCK, CCL1, CCL11, CCL16, CCL19, CCL2, CCL21, CCL22, CCL24, CCL25, CCL3, CCL3L3, CCL4, CCL4L2, CCL5, CCL7, CCL8, CCN6, CCR1, CCR10, CCR2, CCR3, CCR4, CCR5, CCR6, CCR7, CCR8, CCRL2, CD160, CD1D, CD2, CD200, CD27, CD28, CD40, CD40LG, CD44, CD46, CD47, CD48, CD52, CD55, CD6, CD70, CD72, CD74, CD80, CD8A, CD99, CDH1, CEACAM1, CEACAM5, CEACAM6, CGA, CHRNA7, CLEC2B, CMKLR1, CMKLR2, CNR2, COL10A1, COL11A1, COL11A2, COL12A1, COL13A1, COL14A1, COL15A1, COL16A1, COL17A1, COL18A1, COL19A1, COL1A1, COL1A2, COL20A1, COL21A1, COL22A1, COL24A1, COL26A1, COL27A1, COL28A1, COL2A1, COL3A1, COL4A1, COL4A2, COL4A3, COL4A4, COL4A5, COL4A6, COL5A1, COL5A2, COL5A3, COL6A1, COL6A2, COL6A3, COL6A5, COL6A6, COL7A1, COL8A1, COL8A2, COL9A1, COL9A2, COL9A3, COPA, CORT, CRHR2, CRLF2, CRTAM, CSF1, CSF1R, CSF2, CSF3, CSPG4, CTLA4, CX3CR1, CXADR, CXCL1, CXCL10, CXCL11, CXCL12, CXCL13, CXCL17, CXCL2, CXCL3, CXCL5, CXCL8, CXCR1, CXCR2, CXCR3, CXCR6, DLK1, DLL1, DLL3, DLL4, DPP4, DSC1, DSC2, DSG1, DSG2, EDA, EDN2, EFNA1, EFNA2, EFNA3, EFNA4, EFNA5, EFNB2, EGF, EGFR, EPHA1, EPHA2, EPHA3, EPHA4, EPHB1, EPHB2, EPHB3, EPHB4, EPHB6, EPO, EPOR, ERBB3, ERBB4, EREG, ESAM, F10, F11R, F2, FAM3C, FAS, FBN1, FCER2, FCGR2A, FFAR2, FGF1, FGF10, FGF17, FGF18, FGF19, FGF2, FGF3, FGF4, FGF5, FGF7, FGFR1, FGFR2, FGFR3, FGFR4, FLT1, FLT3, FLT4, FN1, FPR2, FPR3, FZD6, FZD7, FZD9, GAL, GALR2, GALR3, GDF11, GDF9, GDNF, GH1, GHRH, GHRHR, GIP, GP1BA, GPHA2, GPR19, GPR25, GPR37, GPR37L1, GPR42, GPR75, GRIN2A, GRIN2B, GRIN2D, GRN, GRP, GUCY2C, HCRT, HGF, HLA-A, HLA-B, HLA-C, HLA-DPA1, HLA-DPB1, HLA-DQB2, HLA-DRB1, HLA-E, HLA-F, HLA-G, ICAM1, ICAM2, ICAM3, ICAM4, ICOSLG, IDE, IFNA5, IFNE, IFNG, IFNL1, IFNL3, IGF1, IGF2, IGFL1, IGFL2, IGFL3, IL13, IL15, IL16, IL1B, IL37, IL4, IL6, INHA, INHBC, INHBE, INSL3, JAG1, JAM2, JAM3, KDR, KIR2DL3, KISS1, KIT, KLRB1, KLRG2, KNG1, L1CAM, LAIR1, LAMA3, LAMC1, LAMP1, LEFTY1, LEFTY2, LEP, LGALS9, LGR4, LGR5, LHB, LILRA4, LRP5, LRP6, LTA, LTBR, MADCAM1, MDK, MERTK, MET, MIF, MLNR, MMP2, MST1, MSTN, NAMPT, NCAM1, NCR3, NGF, NGFR, NMU, NOTCH1, NOTCH2, NOTCH3, NOTCH4, NPBWR1, NPPA, NPR1, NPR2, NPR3, NRG1, NRG2, NRG3, NRP1, NRP2, NRTN, NTF3, NTF4, NTRK1, NTSR1, OMD, OXT, PDCD1, PDGFA, PDGFB, PDGFRA, PDGFRB, PECAM1, PF4, PGRMC2, PLA2G2A, PLAUR, PLD2, PLG, PLXNB1, PLXNB2, PLXNC1, PMCH, PODXL, POMC, PPBP, PPY, PRL, PRLHR, PROK1, PROKR2, PROS1, PTGER3, PTGIR, PTHLH, PTN, PTPRC, PVR, PYY, QRFP, RLN1, RLN2, RLN3, ROS1, RSPO1, RSPO2, RSPO3, RSPO4, RXFP2, RXFP3, RXFP4, RYK, SAA1, SCGB3A1, SCT, SELE, SELL, SELP, SEMA3E, SEMA4A, SEMA5A, SEMA7A, SIRPA, SPN, SPP1, SSTR1, TBXA2R, TEK, TFF1, TFRC, TG, TGFB1, TGFB2, TGFB3, THBS1, THPO, THY1, TIMP1, TNC, TNF, TNFRSF10A, TNFRSF10B, TNFRSF10C, TNFRSF11B, TNFRSF13B, TNFRSF13C, TNFRSF17, TNFRSF1A, TNFRSF1B, TNFRSF8, TNFSF10, TNFSF11, TNFSF12, TNFSF13, TNFSF14, TNFSF15, TNFSF18, TNFSF4, TNFSF9, TSLP, TTR, TYRO3, UCN, UTS2, UTS2B, VCAM1, VEGFA, VGF, VIP, VSTM1, VTN, VWF, WNT1, WNT2, WNT2B, WNT3, WNT3A, WNT4, WNT5A, WNT7A, WNT7B, XCL1, XCR1

Column: 41467_2023_36439_MOESM8_ESM.xlsx-Fig_7d-BRCA-gene_b
Genes (488): ACKR1, ACKR3, ACKR4, ACVR2B, ADCYAP1R1, ADGRE5, ADGRG3, ADGRG5, ADGRV1, ADIPOQ, ADM, ADM2, ADRB2, AGER, AGTR1, AGTR2, AIMP1, ALB, ALCAM, ALK, ALOX5AP, AMH, ANGPT1, ANGPT4, ANTXR1, APLN, APLNR, APP, AREG, ARF1, ASGR1, AVPR1A, AVPR1B, AVPR2, AXL, BAG6, BDKRB1, BDNF, BMP2, BMP3, BMP4, BMP5, BMP6, BMP7, BMP8A, BMPR1A, BST2, BTC, C3AR1, C5AR1, C5AR2, CADM1, CADM4, CALCR, CAMP, CCKAR, CCKBR, CCL11, CCL13, CCL14, CCL15, CCL17, CCL18, CCL19, CCL2, CCL20, CCL23, CCL26, CCL27, CCL28, CCL3, CCL3L3, CCL4, CCL4L2, CCL5, CCL7, CCL8, CCR1, CCR10, CCR2, CCR3, CCR4, CCR5, CCR7, CCR8, CCR9, CD177, CD1D, CD200R1, CD209, CD22, CD226, CD24, CD244, CD274, CD34, CD36, CD38, CD40LG, CD44, CD47, CD58, CD70, CD80, CD83, CD86, CD96, CEACAM1, CEACAM5, CEACAM6, CELSR2, CELSR3, CKLF, CLCF1, CLEC2D, CLEC4M, CNR2, CNTF, COLEC12, COPA, CR2, CRHR2, CRIPTO, CSF1, CSF1R, CSF2, CSF3, CSF3R, CX3CL1, CXCL12, CXCL16, CXCL5, CXCL6, CXCL9, CXCR1, CXCR2, CXCR3, CXCR4, CXCR5, DAG1, DDR1, DLK1, DLL3, DLL4, DPP4, DSC1, DSC2, DSC3, DSG2, EDA2R, EDAR, EDNRA, EFNA3, EFNA4, EFNA5, EFNB1, EFNB2, EFNB3, EGF, EGFR, ENHO, ENTPD1, EPB41L1, EPGN, EPHA1, EPHA2, EPHA3, EPHA4, EPHA5, EPHA6, EPHA7, EPHB1, EPHB2, EPHB3, EPHB4, EPOR, ERBB3, ERBB4, ESAM, F11R, FAM3B, FAM3C, FAS, FASLG, FCRL4, FGF23, FGF3, FGF5, FGF7, FGF8, FGF9, FGFR1, FGFR2, FGFR3, FGFR4, FGFRL1, FLT1, FLT3LG, FLT4, FPR1, FPR2, FPR3, FZD1, FZD10, FZD2, FZD3, FZD4, FZD5, FZD8, GAL, GALR1, GAS6, GDF10, GDF11, GDF3, GDF5, GDF6, GDF7, GDNF, GHR, GHRHR, GHRL, GLG1, GPHA2, GPI, GPR151, GPR152, GPR35, GPRC5B, GPRC5D, GRIN2B, GRIN2C, GRN, GRPR, GUCA2A, HAVCR2, HBEGF, HCRTR1, HCRTR2, HEBP1, HGF, HLA-E, HRH1, HRH4, ICOS, IDE, IFNL3, IGF1R, IGF2R, IGFLR1, IL10, IL11, IL13, IL13RA2, IL15, IL15RA, IL16, IL17A, IL17C, IL18, IL19, IL1A, IL1B, IL1RAPL1, IL1RN, IL2, IL20, IL21, IL22, IL24, IL25, IL26, IL3, IL33, IL34, IL36G, IL36RN, IL37, IL4, IL5, IL6, IL7, INHBA, INHBB, INHBC, INHBE, INSL3, INSL5, ITGAL, JAG1, JAG2, JAM3, KDR, KIR2DL1, KIR2DL3, KIR3DL1, KIR3DL2, KISS1R, KITLG, KL, KLRC1, KLRC2, KLRF1, KLRG1, KLRK1, L1CAM, LCK, LDLR, LEPR, LGR4, LGR6, LHCGR, LIF, LILRB1, LILRB2, LILRB4, LRP1, LSR, LTB, LTBR, MARCO, MC1R, MC4R, MC5R, MCHR1, MET, MICA, MICB, MIF, MPL, MRC1, MRC2, MS4A4A, MST1R, MSTN, NAMPT, NCAM1, NCR3LG1, NETO2, NGFR, NMUR1, NMUR2, NODAL, NOTCH1, NOTCH2, NOTCH3, NOTCH4, NPB, NPPC, NPR1, NPR2, NPR3, NPW, NPY1R, NPY2R, NPY5R, NRG1, NRG4, NTF3, NTF4, NTRK1, NTRK2, NTRK3, NTS, OGN, OSM, OXTR, P2RY6, PDCD1LG2, PDGFC, PDGFD, PDGFRA, PDGFRB, PGF, PILRA, PLAUR, PLXNB3, PLXND1, PRL, PRLH, PRLHR, PRLR, PROK2, PROKR2, PSAP, PTGER4, PTH1R, PTH2R, PTN, PTPRK, PTPRR, PTPRS, PTPRZ1, QRFPR, RAET1E, RAET1G, RAET1L, RARRES2, RETN, RIPK1, RLN3, ROR1, ROR2, RPS19, RSPO1, RSPO2, RSPO3, RSPO4, RXFP1, RXFP2, RXFP3, RYK, SCGB3A1, SELE, SELL, SELPLG, SEMA3A, SEMA3C, SEMA3F, SEMA4C, SEMA4D, SEMA4G, SEMA6D, SEMA7A, SIGLEC1, SIGLEC10, SIRPA, SIRPG, SLAMF1, SLC1A5, SLC7A1, SLURP1, SMO, SORL1, SORT1, SPN, SST, SSTR1, TEK, TGFA, TGFB1, TGFBR3, TIGIT, TMEM219, TNF, TNFRSF10D, TNFRSF11A, TNFRSF12A, TNFRSF14, TNFRSF17, TNFRSF18, TNFRSF1A, TNFRSF1B, TNFRSF25, TNFRSF4, TNFRSF9, TNFSF10, TNFSF11, TNFSF13, TNFSF13B, TNFSF8, TNFSF9, TYRO3, UCN2, UCN3, ULBP1, ULBP2, ULBP3, UTS2R, VEGFA, VEGFB, VEGFC, VIPR1, VIPR2, VSTM1, WNT1, WNT11, WNT2, WNT3, WNT3A, WNT4, WNT5A, WNT5B, WNT7A, XCL1, XCL2, XPR1, YARS1

Column: 41467_2023_36439_MOESM8_ESM.xlsx-Fig_7d-LUAD-gene_a
Genes (466): ACE2, ACKR1, ACKR2, ACKR3, ACVR2A, ADCYAP1, ADGRG5, ADGRL1, ADGRV1, ADORA1, ADORA2A, ADORA2B, ADORA3, ADRB2, AGRP, AGT, ALOX5, ANGPT2, ANXA1, APELA, APLNR, APP, ARTN, AVP, AXL, BDNF, BMP2, BMP7, BMP8B, BTC, BTLA, C3, C5, C5AR1, CADM1, CADM3, CALCA, CALCB, CALCR, CCK, CCL1, CCL11, CCL16, CCL19, CCL2, CCL21, CCL22, CCL24, CCL25, CCL3, CCL3L3, CCL4, CCL5, CCL7, CCL8, CCN6, CCR1, CCR10, CCR2, CCR3, CCR4, CCR5, CCR6, CCR7, CCR8, CCRL2, CD160, CD1D, CD2, CD200, CD27, CD28, CD40, CD40LG, CD44, CD46, CD47, CD48, CD52, CD55, CD6, CD70, CD72, CD74, CD80, CD8A, CD99, CDH1, CEACAM1, CEACAM5, CEACAM6, CEACAM8, CGA, CHRNA7, CLEC2B, CMKLR1, CMKLR2, COL10A1, COL11A1, COL11A2, COL12A1, COL13A1, COL14A1, COL15A1, COL16A1, COL17A1, COL18A1, COL19A1, COL1A1, COL1A2, COL20A1, COL21A1, COL22A1, COL24A1, COL26A1, COL27A1, COL28A1, COL2A1, COL3A1, COL4A1, COL4A2, COL4A3, COL4A4, COL4A5, COL4A6, COL5A1, COL5A2, COL5A3, COL6A1, COL6A2, COL6A3, COL6A5, COL6A6, COL7A1, COL8A1, COL8A2, COL9A1, COL9A2, COL9A3, COPA, CORT, CRH, CRHR2, CRLF2, CRTAM, CSF1, CSF1R, CSF2, CSF3, CSPG4, CTLA4, CX3CR1, CXADR, CXCL1, CXCL10, CXCL11, CXCL12, CXCL13, CXCL17, CXCL2, CXCL3, CXCL5, CXCL8, CXCR1, CXCR2, CXCR3, CXCR6, DLK1, DLL1, DLL3, DLL4, DPP4, DSC1, DSC2, DSG1, DSG2, EDA, EDN2, EFNA1, EFNA3, EFNA4, EFNA5, EFNB2, EGF, EGFR, EPHA1, EPHA2, EPHA3, EPHA4, EPHB1, EPHB2, EPHB3, EPHB4, EPHB6, EPO, EPOR, ERBB3, ERBB4, EREG, ESAM, F10, F11R, F2, FAM3C, FAS, FBN1, FCER2, FCGR2A, FFAR2, FGF1, FGF10, FGF17, FGF18, FGF19, FGF2, FGF5, FGF7, FGFR1, FGFR2, FGFR3, FGFR4, FLT1, FLT3, FLT4, FN1, FPR2, FPR3, FZD6, FZD7, FZD9, GAL, GALR2, GAST, GDF11, GDF9, GDNF, GH1, GHRH, GIP, GLRA2, GP1BA, GPHA2, GPR19, GPR25, GPR37, GPR37L1, GPR42, GPR75, GRIN2A, GRIN2B, GRIN2D, GRN, GRP, GUCY2C, HCRT, HGF, HLA-A, HLA-B, HLA-C, HLA-DPA1, HLA-DPB1, HLA-DQB2, HLA-DRB1, HLA-E, HLA-F, HLA-G, IAPP, ICAM1, ICAM2, ICAM3, ICAM4, ICOSLG, IDE, IFNA1, IFNA2, IFNA5, IFNB1, IFNE, IFNG, IFNL1, IGF1, IGF2, IGFL1, IGFL2, IGFL3, IL13, IL15, IL16, IL1B, IL37, IL4, IL6, INHA, INHBC, INHBE, INSL3, JAG1, JAM2, JAM3, KDR, KIR2DL3, KISS1, KIT, KLRB1, KLRF2, KLRG2, KNG1, L1CAM, LAIR1, LAMA3, LAMC1, LAMP1, LEFTY1, LEFTY2, LEP, LGALS9, LGR4, LGR5, LHB, LILRA4, LRP5, LRP6, LTA, LTBR, MADCAM1, MDK, MERTK, MET, MIF, MMP2, MST1, MSTN, NAMPT, NCAM1, NCR3, NGF, NGFR, NMU, NOTCH1, NOTCH2, NOTCH3, NOTCH4, NPPA, NPPB, NPR1, NPR2, NPR3, NRG1, NRG2, NRG3, NRP1, NRP2, NRTN, NTF3, NTF4, NTRK1, NTSR1, OMD, OXT, PDCD1, PDGFA, PDGFB, PDGFRA, PDGFRB, PECAM1, PF4, PGRMC2, PLA2G2A, PLAUR, PLD2, PLG, PLXNB1, PLXNB2, PLXNC1, PMCH, PODXL, POMC, PPBP, PPY, PRL, PRLHR, PROS1, PTGER3, PTGIR, PTHLH, PTN, PTPRC, PVR, PYY, QRFP, RLN1, RLN2, RLN3, ROS1, RSPO1, RSPO2, RSPO3, RSPO4, RXFP4, RYK, SAA1, SCGB3A1, SCT, SELE, SELL, SELP, SEMA3E, SEMA4A, SEMA5A, SEMA7A, SIRPA, SPN, SPP1, TBXA2R, TEK, TFF1, TFRC, TG, TGFB1, TGFB2, TGFB3, THBS1, THPO, THY1, TIMP1, TNC, TNF, TNFRSF10A, TNFRSF10B, TNFRSF10C, TNFRSF11B, TNFRSF13B, TNFRSF13C, TNFRSF17, TNFRSF1A, TNFRSF1B, TNFRSF8, TNFSF10, TNFSF11, TNFSF12, TNFSF13, TNFSF14, TNFSF15, TNFSF18, TNFSF4, TNFSF9, TSLP, TYRO3, UCN, VCAM1, VEGFA, VGF, VIP, VSTM1, VTN, VWF, WNT2, WNT2B, WNT3, WNT3A, WNT4, WNT5A, WNT7A, WNT7B, XCL1, XCR1

Column: 41467_2023_36439_MOESM8_ESM.xlsx-Fig_7d-LUAD-gene_b
Genes (470): ACKR1, ACKR3, ACKR4, ACVR2B, ADCYAP1R1, ADGRE5, ADGRG3, ADGRG5, ADGRV1, ADM, ADM2, ADRB2, AGTR1, AGTR2, AIMP1, ALB, ALCAM, ALK, ALOX5AP, AMH, ANGPT1, ANGPT4, ANTXR1, APLN, APLNR, APP, AREG, ARF1, ASGR1, AVPR1A, AVPR2, AXL, BAG6, BDKRB1, BDNF, BMP2, BMP3, BMP4, BMP5, BMP6, BMP7, BMPR1A, BST2, BTC, C3AR1, C5AR1, C5AR2, CADM1, CADM4, CALCR, CAMP, CCKBR, CCL11, CCL13, CCL14, CCL15, CCL17, CCL18, CCL19, CCL2, CCL20, CCL23, CCL26, CCL27, CCL28, CCL3, CCL3L3, CCL4, CCL4L2, CCL5, CCL7, CCL8, CCR1, CCR10, CCR2, CCR3, CCR4, CCR5, CCR7, CCR8, CCR9, CD177, CD1D, CD200R1, CD209, CD22, CD226, CD24, CD244, CD274, CD34, CD38, CD40LG, CD44, CD47, CD58, CD70, CD80, CD83, CD86, CD96, CEACAM1, CEACAM5, CEACAM6, CEACAM8, CELSR2, CELSR3, CKLF, CLCF1, CLEC2A, CLEC2D, CLEC4M, CNR2, CNTF, COLEC12, COPA, CR2, CRHR2, CRIPTO, CSF1, CSF1R, CSF2, CSF3, CSF3R, CX3CL1, CXCL12, CXCL16, CXCL5, CXCL6, CXCL9, CXCR1, CXCR2, CXCR3, CXCR4, CXCR5, DAG1, DLK1, DLL3, DLL4, DPP4, DSC1, DSC2, DSC3, DSG2, EDA2R, EDAR, EDNRA, EFNA3, EFNA4, EFNA5, EFNB1, EFNB2, EFNB3, EGF, EGFR, ENHO, ENTPD1, EPB41L1, EPGN, EPHA1, EPHA2, EPHA3, EPHA4, EPHA6, EPHA7, EPHB1, EPHB2, EPHB3, EPHB4, EPOR, ERBB3, ERBB4, ESAM, F11R, FAM3B, FAM3C, FAS, FASLG, FCRL4, FGF23, FGF5, FGF7, FGF8, FGF9, FGFR1, FGFR2, FGFR3, FGFR4, FGFRL1, FLT1, FLT3LG, FLT4, FPR1, FPR2, FPR3, FZD1, FZD10, FZD2, FZD3, FZD4, FZD5, FZD8, GAL, GALR1, GAS6, GDF10, GDF11, GDF3, GDF5, GDF6, GDF7, GDNF, GHR, GHRL, GLG1, GPHA2, GPI, GPR35, GPRC5B, GPRC5D, GRIN2B, GRIN2C, GRN, GRPR, GUCA2A, GUCA2B, HAVCR2, HBEGF, HCRTR1, HCRTR2, HEBP1, HGF, HLA-E, HRH1, HRH4, ICOS, IDE, IGF1R, IGF2R, IGFLR1, IL10, IL11, IL13, IL13RA2, IL15, IL15RA, IL16, IL17A, IL17C, IL17F, IL18, IL19, IL1A, IL1B, IL1RAPL1, IL1RN, IL2, IL20, IL21, IL22, IL24, IL26, IL33, IL34, IL36B, IL36G, IL36RN, IL37, IL38, IL4, IL5, IL6, IL7, INHBA, INHBB, INHBC, INHBE, INSL3, INSL5, ITGAL, JAG1, JAG2, JAM3, KDR, KIR2DL1, KIR2DL3, KIR3DL1, KIR3DL2, KISS1R, KITLG, KL, KLRC1, KLRC2, KLRF1, KLRG1, KLRK1, L1CAM, LCK, LDLR, LEPR, LGR4, LGR6, LHCGR, LIF, LILRB1, LILRB2, LILRB4, LRP1, LSR, LTB, LTBR, MARCO, MC1R, MC4R, MCHR1, MCHR2, MET, MICA, MICB, MIF, MPL, MRC1, MRC2, MS4A4A, MST1R, MSTN, NAMPT, NCAM1, NCR3LG1, NETO2, NGFR, NMUR1, NMUR2, NOTCH1, NOTCH2, NOTCH3, NOTCH4, NPPB, NPPC, NPR1, NPR2, NPR3, NPY1R, NPY5R, NRG1, NRG4, NTF3, NTF4, NTRK1, NTRK2, NTRK3, NTS, OGN, OSM, OSTN, OXTR, P2RY6, PDCD1LG2, PDGFC, PDGFD, PDGFRA, PDGFRB, PGF, PILRA, PLAUR, PLXNB3, PLXND1, PRL, PRLH, PRLHR, PRLR, PSAP, PTGER4, PTH1R, PTH2R, PTN, PTPRK, PTPRR, PTPRS, PTPRZ1, QRFPR, RAET1E, RAET1G, RAET1L, RARRES2, RETN, RIPK1, RLN3, ROR1, ROR2, RPS19, RSPO1, RSPO2, RSPO3, RSPO4, RXFP1, SCGB3A1, SCTR, SELE, SELL, SELPLG, SEMA3A, SEMA3C, SEMA3F, SEMA4C, SEMA4D, SEMA4G, SEMA6D, SEMA7A, SIGLEC1, SIGLEC10, SIRPA, SIRPG, SLAMF1, SLC1A5, SLC7A1, SLURP1, SMO, SORL1, SORT1, SPN, SSTR1, TEK, TGFA, TGFB1, TGFBR3, TIGIT, TMEM219, TNF, TNFRSF10D, TNFRSF11A, TNFRSF12A, TNFRSF14, TNFRSF17, TNFRSF18, TNFRSF1A, TNFRSF1B, TNFRSF25, TNFRSF4, TNFRSF9, TNFSF10, TNFSF11, TNFSF13, TNFSF13B, TNFSF8, TNFSF9, TYRO3, UCN2, UCN3, ULBP1, ULBP2, ULBP3, VEGFA, VEGFB, VEGFC, VIPR1, VIPR2, VSTM1, WNT11, WNT2, WNT3, WNT3A, WNT4, WNT5A, WNT5B, WNT7A, XCL1, XCL2, XPR1, YARS1

Column: 41467_2023_36439_MOESM8_ESM.xlsx-Fig_7d-COAD-gene_a
Genes (465): ACE2, ACKR1, ACKR2, ACKR3, ACVR2A, ADCYAP1, ADGRG5, ADGRL1, ADGRV1, ADORA1, ADORA2A, ADORA2B, ADORA3, ADRB2, AGRP, AGT, ALOX5, ANGPT2, ANXA1, APELA, APLNR, APP, ARTN, AVP, AXL, BDNF, BMP2, BMP7, BMP8B, BTC, BTLA, C3, C5, C5AR1, CADM1, CADM3, CALCA, CALCB, CALCR, CCK, CCL1, CCL11, CCL16, CCL19, CCL2, CCL21, CCL22, CCL24, CCL25, CCL3, CCL3L3, CCL4, CCL5, CCL7, CCL8, CCN6, CCR1, CCR10, CCR2, CCR3, CCR4, CCR5, CCR6, CCR7, CCR8, CCRL2, CD160, CD1D, CD2, CD200, CD27, CD28, CD40, CD40LG, CD44, CD46, CD47, CD48, CD52, CD55, CD6, CD70, CD72, CD74, CD80, CD8A, CD99, CDH1, CEACAM1, CEACAM5, CEACAM6, CEACAM8, CER1, CHRNA7, CLEC2B, CMKLR1, CMKLR2, COL10A1, COL11A1, COL11A2, COL12A1, COL13A1, COL14A1, COL15A1, COL16A1, COL17A1, COL18A1, COL19A1, COL1A1, COL1A2, COL20A1, COL21A1, COL22A1, COL24A1, COL26A1, COL27A1, COL28A1, COL2A1, COL3A1, COL4A1, COL4A2, COL4A3, COL4A4, COL4A5, COL4A6, COL5A1, COL5A2, COL5A3, COL6A1, COL6A2, COL6A3, COL6A5, COL6A6, COL7A1, COL8A1, COL8A2, COL9A1, COL9A2, COL9A3, COPA, CORT, CRHR2, CRLF2, CRTAM, CSF1, CSF1R, CSF2, CSF3, CSPG4, CTLA4, CX3CR1, CXADR, CXCL1, CXCL10, CXCL11, CXCL12, CXCL13, CXCL17, CXCL2, CXCL3, CXCL5, CXCL8, CXCR1, CXCR2, CXCR3, CXCR6, DLK1, DLL1, DLL3, DLL4, DPP4, DSC1, DSC2, DSG1, DSG2, EDA, EDN2, EFNA1, EFNA2, EFNA3, EFNA4, EFNA5, EFNB2, EGF, EGFR, EPHA1, EPHA2, EPHA3, EPHA4, EPHA8, EPHB1, EPHB2, EPHB3, EPHB4, EPHB6, EPO, EPOR, ERBB3, ERBB4, EREG, ESAM, F10, F11R, F2, FAM3C, FAS, FBN1, FCER2, FCGR2A, FFAR2, FGF1, FGF10, FGF17, FGF18, FGF19, FGF2, FGF3, FGF4, FGF5, FGF7, FGFR1, FGFR2, FGFR3, FGFR4, FLT1, FLT3, FLT4, FN1, FPR2, FPR3, FZD6, FZD7, FZD9, GAL, GALR2, GALR3, GAST, GCG, GDF11, GDF9, GDNF, GH1, GHRH, GHRHR, GIP, GLP2R, GLRA2, GP1BA, GPHA2, GPR19, GPR37, GPR37L1, GPR42, GPR75, GRIN2A, GRIN2B, GRIN2D, GRN, GUCY2C, HCRT, HGF, HLA-A, HLA-B, HLA-C, HLA-DPA1, HLA-DPB1, HLA-DQB2, HLA-DRB1, HLA-E, HLA-F, HLA-G, IAPP, ICAM1, ICAM2, ICAM3, ICAM4, ICOSLG, IDE, IFNB1, IFNE, IFNG, IFNL1, IGF1, IGF2, IGFL1, IGFL2, IGFL3, IL13, IL15, IL16, IL1B, IL37, IL4, IL6, INHA, INHBE, INSL3, JAG1, JAM2, JAM3, KDR, KIR2DL3, KISS1, KIT, KLRB1, KLRG2, KNG1, L1CAM, LAIR1, LAMA3, LAMC1, LAMP1, LEFTY1, LEFTY2, LEP, LGALS9, LGR4, LGR5, LILRA4, LRP5, LRP6, LTA, LTBR, MADCAM1, MDK, MERTK, MET, MIF, MMP2, MST1, MSTN, NAMPT, NCAM1, NCR3, NGF, NGFR, NMU, NOTCH1, NOTCH2, NOTCH3, NOTCH4, NPPA, NPR1, NPR2, NPR3, NRG1, NRG2, NRG3, NRP1, NRP2, NRTN, NTF3, NTF4, NTRK1, NTSR1, OMD, OXT, PDCD1, PDGFA, PDGFB, PDGFRA, PDGFRB, PECAM1, PF4, PGRMC2, PLA2G2A, PLAUR, PLD2, PLG, PLXNB1, PLXNB2, PLXNC1, PMCH, PODXL, POMC, PPBP, PPY, PRL, PROK1, PROKR1, PROS1, PTGER3, PTGIR, PTHLH, PTN, PTPRC, PVR, PYY, QRFP, RLN1, RLN2, ROS1, RSPO1, RSPO2, RSPO3, RSPO4, RXFP4, RYK, SAA1, SCGB3A1, SCT, SELE, SELL, SELP, SEMA3E, SEMA4A, SEMA5A, SEMA7A, SIRPA, SPN, SPP1, SSTR1, TBXA2R, TEK, TFF1, TFRC, TG, TGFB1, TGFB2, TGFB3, THBS1, THY1, TIMP1, TNC, TNF, TNFRSF10A, TNFRSF10B, TNFRSF10C, TNFRSF11B, TNFRSF13B, TNFRSF13C, TNFRSF17, TNFRSF1A, TNFRSF1B, TNFRSF8, TNFSF10, TNFSF11, TNFSF12, TNFSF13, TNFSF14, TNFSF15, TNFSF18, TNFSF4, TNFSF9, TSLP, TTR, TYRO3, UCN, VCAM1, VEGFA, VGF, VIP, VSTM1, VTN, VWF, WNT2, WNT2B, WNT3, WNT3A, WNT4, WNT5A, WNT7A, WNT7B, XCL1, XCR1
